Paper: PMC6471137
Gene lists read by software from the paper's tables and supplementary files (Rummagene). Names were converted to human gene symbols, whatever the organism studied; row order is not kept.

Column: mmr-19-05-4175.nxml--Gene_symbol
Caption: ischemic stroke (Table I). Additionally, target genes regulated by >10 DEmiRs are listed in **Table II**  Genes regulated by miRNAs with degrees >10PPFIA1SLC7A1NTRK2KDM4BST3GAL1TBC1D2MCF2LVPS37CTAS1R2
Genes (9): KDM4B, MCF2L, NTRK2, PPFIA1, SLC7A1, ST3GAL1, TAS1R2, TBC1D2, VPS37C
